Paper: PMC9669235
Source: Rummagene, which extracts columns of genes from supplementary tables. Genes are given as human symbols even where the study used another organism, and not in the table's order.

Column: v1.xml-Table_1-Gene
Genes (5): FANCC, FANCA, FANCB, TCF4, NRXN1

Column: v1.xml-Table_2-Gene
Genes (5): TPO, PTPN11, NEDD4L, NSD1, SLC20A2
